Gene lists read by software from the paper's tables and supplementary files (Rummagene). Names were converted to human gene symbols, whatever the organism studied; row order is not kept.

Genes (24): SNAP29, SNAP47, STX11, STX12, STX16, STX17, STX18, STX19, STX1A, STX1B, STX2, STX3, STX4, STX5, STX6, STX7, STX8, VAMP2, VAMP3, VAMP4, VAMP5, VAMP7, VAMP8, YKT6
Column: ijms-26-00777.nxml-Table_3-Serotype

Paper: PMC11766063
